Paper: PMC12381304 (part 1 of 4)
Gene lists read by software from the paper's tables and supplementary files (Rummagene). Names were converted to human gene symbols, whatever the organism studied; row order is not kept.

Column: 41467_2025_Article_63299.nxml-Table_1-Gene
Genes (6): HMGN1, WWP2, COLGALT2, GCAT, PBRM1, RNF144B

Column: 41467_2025_63299_MOESM4_ESM.xlsx-PBS_vs_FN-f-Gene
Genes (524): AMPD3, CYP19A1, RAPH1, RRM2B, NAMPT, BRD1, NISCH, SMAD6, ERG, TBX18, PSMB8, ING2, ZBTB1, SHISA5, DAB2IP, RGS3, THYN1, NADK, USP35, NEBL, ZNF229, GSTT2B, S100A3, PPFIBP2, ALS2CL, FOCAD, DCAF17, DDX10, PACSIN3, CNEP1R1, NOD1, JMJD6, LRRC49, USP39, CLASP2, GCA, ARHGAP22, LAMB3, SORBS2, ZBTB38, LRBA, MYO18A, SUPT20H, RASSF5, ZNF10, SLC39A11, TRMT44, CEP112, PHACTR1, ABLIM1, CPT1B, RASA4, DDR2, CYTH1, HOXA10, AMIGO2, SNTB2, WNK1, ADGRG6, WTAP, RDH13, UBE2D3, RGPD6, MIGA2, CMIP, BCAR3, PIK3R1, MBOAT7, SOX6, TPRG1, N4BP2L1, RUBCN, ZSCAN25, ZNF76, CCDC122, INPP5K, APBB3, RABGAP1L, ITGA6, TAOK2, GTF2IRD2B, LPCAT2, SYNPO, NAV1, PTPRD, SLC14A1, TERF1, SNRNP70, SSPN, ATAD2, LYST, CYLD, AFF3, TRIO, DGLUCY, ZFAND1, TNS2, CAMKK2, SLC52A2, TMEM276-ZFTRAF1, TMEM234, PEX5, PIGV, ASAP2, NFKBIZ, RBM26, HOPX, NABP1, RARG, ARHGEF10, AHCYL2, RIN2, SETD4, TRIM2, TRADD, FCER1G, MAP2K6, NREP, HDAC9, ZBTB20, SHROOM3, ZNF687, TECR, CBX5, NIT2, TMEM63B, FLNB, NME2, TIMM17B, DHRS3, EFNA3, TNFSF12, ABCC10, SLC41A1, SNX9, CD55, SRRM2, DHRS7B, MOV10, OSBPL9, MGRN1, CLCN5, C1QTNF6, GTF2IRD2, STAT5B, SS18L1, PGBD2, DCBLD1, TRANK1, EIF4E3, DMPK, CNTRL, GLI3, ZBED11, FHL1, SWT1, PRDM1, ZNF436, LARP6, ATOSB, KANK1, ABLIM3, PDLIM2, KIAA1671, PPP1R3F, SLC24A1, DST, CSGALNACT1, PGM3, ANK2, ATAD3B, IFRD1, ARHGAP24, RBFOX2, EPS8, LUC7L, DEAF1, MICALL2, RER1, PTGES2, LRRFIP1, SLC26A4, SULT1C4, ANKRD42, MAP3K2, LPXN, CPED1, GSTT2, TSTD1, EPB41, WDR11, ARHGAP17, CALD1, KLHL3, TRA2A, RNGTT, CDH11, CRELD1, EMSY, BNIP2, RIPOR3, KSR1, FHIP2B, HPD, CUX1, BLTP1, HIP1R, SPATA13, PINLYP, SPDYE18, CRTC1, TKFC, MBNL2, POMZP3, SLC35B1, STXBP5, ARHGAP32, SYNGAP1, FSD1L, ZNF79, QPCTL, KHNYN, PRPF39, BAIAP2L1, AIMP1, ADTRP, PPCS, KCTD1, PPAN, CREB5, ELP5, PORCN, PPP1R16A, EPB41L2, PHACTR2, TIGD6, LPP, PRELID2, MICAL3, CSTF1, MXI1, ZMYND8, ARID5B, LIMS1, CASP7, CYB5R3, SLC13A3, SPINDOC, TAGLN, GPD2, ANKRD36C, HRH1, LRP11, CIC, CYP3A5, NCOR2, PNKD, GAS7, TNFAIP8, BPHL, MREG, LDLRAD4, LYPLAL1, COA6, CERCAM, GNAL, ASB6, BMPR1A, ARHGEF2, FOSL2, ACAD11, ICA1, CCRL2, TNRC6A, UROS, KDM6B, MTHFR, TNIP1, ZC3H7A, AOC3, ABHD14A-ACY1, PKIG, XPA, ADAMTSL1, FAM156B, SEC31A, NFASC, RASAL2, NEDD4L, SMG6, UQCC6, ZEB2, FAT1, TGFBR3, OVGP1, SLC35A2, SLC15A3, FRY, NHERF2, INTU, PLAG1, PABIR2, PTPA, ANKHD1-EIF4EBP3, STK36, SMAD1, BATF, MILR1, MEGF8, SREBF1, SFMBT1, RGS5, NFAT5, TTC7B, PRKAG2, DIXDC1, WDR73, STS, OLFM1, THRAP3, CYTH2, FGF13, LRMDA, FBXL17, MDGA1, POLD4, ANKRD6, IQSEC1, CUTC, WDR19, MPC1, NUP188, PLGRKT, PCMTD2, SEMA6C, PAX8, SHISA4, DYSF, MTNAP1, SLAIN2, FAM47E-STBD1, KLC4, TATDN2, PDZD2, INSR, FBXO44, SAA2, MAP4K4, RUNX1, RBMS3, ZFAND6, PLCL2, PPP2R5B, ZP3, PRKCZ, FMNL3, CEP85L, MAPK7, TPD52L1, FLOT1, TCTN2, PLEKHA5, MRPL14, UBE2E2, MICAL1, AMOTL2, RPL26L1, DNER, CPAMD8, FAAP20, PRUNE2, CCDC57, CDC25B, PIK3CD, MACF1, TSSC4, NFKB2, ZNF266, CYB5R2, SLFN12, HOXA3, SAXO6, AKT1S1, KDR, KIAA1755, ABR, NCK1, PRKAR1A, DPH1, IL18BP, PHPT1, CD34, WDR27, ATG16L1, SON, CAB39L, VPS39, MLPH, NMI, H6PD, ABHD14B, ATXN2, PXN, MPHOSPH9, PWWP3A, OSBPL5, RARA, LAYN, SRD5A3, FRMD4B, TMEM18, TTC28, CSNK1D, ISCU, ARAP2, SUFU, SRSF6, BPGM, MAPRE2, SLC67A1, FANCD2, PTHLH, ESPL1, NCOA7, STEAP1B, FCGR2A, KLF5, TSPAN4, UBTF, AFF1, MAST2, APOO, PDE1C, PLEKHA7, LRIG3, PDP1, LIMCH1, CHST3, FASTKD5, TMEM170A, SMARCD3, ASXL1, CEP78, SORT1, ZNF276, C12orf60, PRKAR1B, SLC44A3, CAST, R3HDM2, CEP164, NEK6, ADGRD1, MTHFD2L, SH3KBP1, PYROXD2, CC2D2A, IFNAR2, SFR1, INPP5F, SGSH, KALRN, THRB, IFITM2, R3HDM4, ANKRD12, PDE1A, PHKA1, CUTA, TLCD1, DUSP16, SRRM1, EVC, MYBPH, CSNK1G3, ZCCHC24, NXT2, THAP4, NFIX, ATPAF2, ACTA2, PRMT5, EXT2, DIP2C, ANKRD36, OBSL1, BDKRB2, SMARCC2, SLC25A25, AXIN2, MCC, NNT, PINX1, CCDC149, CCNG2, RELA, NR4A1, PSTK, THADA, ZMIZ2, PRKX, ZNF783, SYTL2, MIDEAS, SYNJ2, GPATCH8, PSD3, SLX1B, IKBKG, TMEM91, ACAD8, MRPL55, SLC7A8, GK5, PLD1, SLC7A7, HIP1, NLRP1, SH3PXD2A, ATOH8, ZNF827, TRIM16, PPP4R4, MAP3K7CL

Column: 41467_2025_63299_MOESM4_ESM.xlsx-PBS_vs_OA-Gene
Genes (249): FOSL2, ZDHHC14, CLK4, SFR1, SGSM1, SEMA6D, ATG16L2, TLCD1, MDC1, IQSEC1, CCDC30, FGF13, DNAH14, ROBO2, CPLANE1, KCNMA1, ARHGEF26, GPATCH2, RNF6, CDC14B, STAU2, STS, TPM4, MALT1, DLC1, CEP126, PDLIM2, MAX, IRF4, ZNF25, DMTN, HS3ST3A1, XPO1, AXIN2, KLHL42, PRG4, KALRN, CPEB1, USPL1, NEK3, FAM193B, MLPH, PPM1M, TBC1D31, CDKL5, KLF11, NET1, PCNX2, DENND1B, PLXDC1, GOLGA1, IFITM2, LRRC37A2, BBS9, LAYN, CELSR1, WDR27, ARHGAP22, SHROOM3, DNER, CELF2, ABLIM1, SEC14L6, TOB2, KIF21A, FRYL, ZNF667, PRELID3A, CRYGS, PRKX, EIF4E2, BTN2A1, INF2, TIMM8B, MT1G, PRKAG2, THAP4, SLC25A40, ALAS1, CMIP, KANSL1L, IGHMBP2, RBFOX2, PLXNC1, ERBB2, ZFAND1, DNHD1, BDKRB2, PPARG, HYKK, MED1, SMN2, KLHL20, GK, TIAM2, ZDHHC21, GPI, NASP, RAP1GAP2, RCAN3, ALDH1L2, ZNF589, LAMA1, ZNF614, SLC38A1, TTC21A, SLC24A1, PEX5, ANKRD42, SCG5, FURIN, FAAP20, DGLUCY, ACSF2, LGALS9, TRABD2B, ABCC5, BCAS3, ADAMTSL1, NBPF1, AOPEP, ZFYVE28, LCOR, TRMT9B, IAH1, CERCAM, EID1, LACC1, ANKRD36C, ACACA, ATAD2, SNRNP70, SLC7A7, RCAN2, MEGF6, CNPPD1, APLN, CWC25, CCDC158, ATP8B1, METTL1, NPIPB12, FAT1, PARD3, TENM2, RAPGEF6, ZNF816, TBC1D1, PGM3, ENPP2, CAPN7, ARHGAP24, AP1G2, TAPBPL, ERMP1, CA5B, PRMT5, ZBED11, ANKRD36B, AQP7, CCNL2, OVGP1, TRNAU1AP, SLC66A1, OSBPL3, ZRANB3, RGS3, ETV1, EZH2, CAMKK2, NPHP1, FAM184A, ECT2, STAP2, EPC2, KANSL3, NEK1, PIEZO1, ZNF721, CD34, KIAA1217, ZNF180, TUBB3, IL15RA, STK32C, SHF, PPP4C, KIAA1755, AHCYL2, PPP1R13L, PLEKHA7, RFC5, NAV1, CDH23, LRRC61, PAICS, ZNF496, MARK1, NCOR2, USP49, B3GALNT2, TSGA10, SREBF1, OSGIN1, EFNA3, MCM7, LZTS2, ANO1, SHPRH, ATAD3C, HMGXB4, AGAP6, SLC52A2, AGPAT1, TRAK1, GLS, FNDC1, FGF1, FXYD2, MGAT1, COL16A1, DNM3, EHBP1, HNRNPA1, ZNF76, KCTD1, BCLAF1, RAD52, MYOM1, ANKRD36, CFAP410, ADD3, SS18, ZNF226, MYO5C, SDR42E1, PIK3CD, AHNAK2, DDX60L, CHKA, ANKRD6, SLC25A29, MILR1, NUP188, MCM3, PRSS23, ITGB7, NR4A1, LRMDA

Column: 41467_2025_63299_MOESM5_ESM.xlsx-GO_Opposite-Unnamed_11
Genes (6): NAMPT, SLC52A2, DENND1B, FGF1, LRP8, ATP8B1

Column: 41467_2025_63299_MOESM6_ESM.xlsx-Diff-GeneExp-Supplementary_Data_4d_Differentially_expressed_genes_between_WD_vs_Het-KD_padj_0_01_Log2_Foldchange_2_total_of_135_genes; 41467_2025_63299_MOESM6_ESM.xlsx-Diff-GeneExp-Unnamed_1
Genes (112): ADAM22, EHF, SHH, H3C6, FGL2, ST8SIA5, MXRA5, MAMDC2, DDX43, PPP1R9A, ANK2, NEFH, INSYN2B, NETO2, IL36R, RIPOR2, CXCL3, BRINP1, ISY1-RAB43, ELAPOR2, GALNT15, SACK1D, SERPINB4, HLF, APLN, APBA2, SERPINB3, HEPH, CGREF1, CXCL8, GAS7, NKD1, GABRB3, COXFA4L2, TPD52, CXCL5, OPCML, IGDCC4, PPP1R14C, HOXD10, HOXD11, IL11, SYNE2, SPTBN2, MMP12, SERPINB7, PAPPA2, WNT7B, SEMA3E, ACSS3, ALPK3, PDLIM3, MLPH, SYT7, AR, SCN3A, H1-3, SERINC2, SERTAD4, RNF128, EGFL6, TRANK1, GREM1, MMP13, TMEFF2, ZNF704, EFNB2, PEG3, PLCXD2, TRHDE, DSG2, C3, CXCL1, BMP2, CYTIP, SHOX2, ASTN1, KCNJ8, DHRS9, SOX11, CXCL6, CXCL2, ERG, EYA4, LRP1B, MMP3, H2BC7, ABCC9, PODXL, MMP10, SUGCT, TTLL7, GALNT12, LHX9, PTGIS, NOS1, STK32B, CXADR, TDRD9, SLC26A4, ITPR1, RNF170, BEGAIN, RHOJ, SLC16A6, PLPP4, IL1A, CRLF1, ADAM19, DEPDC1, C6orf132, CSRNP3

Column: 41467_2025_63299_MOESM7_ESM.xlsx-PBS_sQTL-Supplementary_Data_5a_sQTLs_identified_in_PBS_resting_chondrocytes
Genes (2191): CD55, PKIG, CEP164, WDR11, BIVM, INPP4A, KANK2, ETS2, TLR1, DDX31, PCGF3, TMEM33, SLC25A51, ARMC2, MAP3K14, STAB1, ALDH1L2, TBCK, CFAP69, CD302, PPCDC, EPSTI1, TIMMDC1, TTC21A, CLCN6, CFAP96, IL17RB, EFNA1, ADD1, DHRS4L2, SEC16B, SLC25A26, FNTB, RPS24, LOC730098, HHIPL2, HPS4, UGP2, TYW3, RABGGTB, MRPL11, PPIP5K1, C15orf40, NQO1, CPNE1, PTGR2, GSKIP, RIPK2, ANXA6, FABP3, SFXN2, IMPA1, BRAF, SCARB2, NIPSNAP3B, ZBTB48, TPRG1, HDHD3, PKN2, HOXA5, TANGO2, NUDT14, NUDT21, PFN2, GLCE, AMN1, SPATA6L, UNC50, TAF11, FUZ, NUP107, NPC1, FKBP11, RAD52, TMEM255B, PHYHD1, NDE1, ACOT7, GBGT1, YIPF1, RPE, WDR35, SPOP, CSGALNACT1, SLC26A4, ARL6IP4, NIT1, KDM4C, RPLP2, GOLGA8N, IFITM1, LEPR, ANKRD36C, COA6, SLC36A1, ZNF736, GPR137, SPATS2L, GSTO2, MARK1, ACAN, MRPS10, RHOU, ANKH, CYB5R2, PFKM, CEP126, SCPEP1, ETAA1, LPXN, ADAMTS9, NTN4, TBX18, THOC5, PCOLCE2, ZNF223, OSBPL5, MRPL32, TBC1D17, POC1B, STAT6, ITPR3, AIG1, RCN3, WHAMM, STBD1, ZBTB35, CHPT1, PPIG, UNC5C, GPN1, DEAF1, POLL, UMAD1, TRIM13, GEMIN6, STK3, ZNF717, SPATA20, DHRS12, SLC66A3, CLSTN3, DDB2, CRPPA, GOLGA1, MLLT1, CAB39L, LAMC1, CLCN7, DPY19L2, TPK1, P2RX4, CD8B, CHURC1, CEP63, HEATR5A, TMEM14A, GALNT15, DTX2, TRPT1, DDX43, ATXN2L, RPL14, ERO1B, VIRMA, ANXA4, CCDC9, VPS28, MTHFD1L, SULT1A1, GGCX, CTSC, ETV6, TRPC4AP, TM9SF3, MPDZ, TBC1D1, PXK, PRH1, SERPINB8, ATP8B3, IFITM2, RBM19, ZNF880, TSFM, FAM20A, MAN2C1, TBC1D15, ZNF839, HLA-C, CLIC6, VPS53, MYO15B, TESK2, LZIC, FKBP7, NPIPB5, TGFB3, SMAP1, SIRAL1, BOC, TVP23C, SELENOO, RPS9, RARRES2, COL11A2, SLC35D2, CUL9, OCEL1, AP1M1, ZNF783, LRRC61, GOLGA8A, HIKESHI, DNMT1, RPH3AL, CARS2, OVCH1, MYOF, ARL14EP, CCNY, KMT2C, LHX4, ECM2, CRMP1, ZFC3H1, VHL, PLAAT3, LMCD1, DGUOK, ZNF133, TGIF1, BTN2A1, RBL2, NUP50, FAM120AOS, LHFPL2, FBXO7, RRBP1, FBXL12, TMTC3, TMEM263, IL17RC, EMC1, ARSJ, ZBTB3, GTPBP10, TMEM254, CENPQ, PPIE, TLR6, ATP6V1E2, GALNT18, RHBDF2, STX1A, GLRX, SCAMP3, NMRAL1, CTBP2, WDHD1, AGPAT1, OSER1, BCS1L, ZWILCH, NUP43, C19orf47, F11R, UBAP2, ZNHIT1, SIMC1, GFPT2, TPR, ACADVL, R3HDM2, PRPSAP1, ZNF334, ADAM15, TIMM44, FAP, RPL12, PTPA, ELMO2, ACSS2, BUD31, FHIP2A, LVRN, PARP9, IFNAR2, BARX2, DDT, GTF2I, PMS1, PARP11, AKR1C3, DYNC2H1, GTF3C2, COX7A2L, ZNF134, PKD2, ZFYVE19, EOGT, HSPG2, MIOS, ZNF765, TM2D1, ZNF45, ACBD4, PLAC9, TREX1, NARS2, PSMB6, CNOT2, CADPS2, MAN2B1, SNX13, PHOSPHO2, EBAG9, PTER, MKNK1, SGCE, NLRP1, MT1G, IDH3A, PRPF18, LIPA, IFRD1, MTNAP1, CGGBP1, UBL7, ELMOD2, ALG8, PIEZO1, TCTN3, UQCC6, GALNT8, GABRB1, STARD3NL, MDFIC, SMPDL3A, ITGAV, SHTN1, ZNF846, NMD3, PIGL, SERPINB1, GNPDA1, TMEM107, RPL17-C18orf32, PLA2G12A, MAX, NAP1L1, VAMP3, IL1RAP, SLC25A44, MPHOSPH9, SYPL1, CGNL1, FDPS, ZNF528, ANXA1, ZNF138, COX6C, IGHMBP2, ZNF670, PRKCD, AIRIM, CFDP1, TIPIN, ZMPSTE24, DNASE1L3, CEP20, ARHGDIB, GUF1, L3MBTL3, RNF216, WIPI1, PSMA4, WFDC3, POC5, FGGY, COA8, ULK4, SLC25A39, WASF3, PACC1, TCEA3, GOLIM4, RABL2B, RPS23, TJP1, TP53I13, RPS14, TAF1D, PWWP3A, KMT2E, TTLL5, DCPS, PSMG1, ZNF680, INTS12, ADSS1, VWA5A, TAGLN, RPS6KB2, SCMH1, PNPLA6, SEC16A, WDR91, TSPAN9, CAP1, ADHFE1, XYLT1, RFX7, NR1H3, MAPDA, STRADA, PSME2, TRIM26, TATDN3, MALRD1, U2SURP, CD59, SRGAP1, SRP54, GABPB2, WASHC3, NME7, TENT4A, CAPRIN2, PER1, DPY19L3, WDR27, EIF2D, HLA-DRB1, HSPD1, LEPROT, NCAPD2, MAP3K8, TRDMT1, PLGRKT, GEM, ADCY2, MGAT1, ELOVL5, MATN2, HLA-F, HADHB, GLDN, PDGFRA, WDR76, IHO1, OAS1, RFWD3, ZDHHC2, CLCC1, CHFR, MRE11, PPIP5K2, IPO4, TADA2A, MAEA, RNF6, CDC42BPA, TRIM66, YWHAH, PDXDC1, ANKRD10, PTGR1, DHRS4, BNIP3, ABCF2, ETNK1, CPQ, RGS5, KTN1, VPS37A, MTIF2, IFT57, ZDHHC20, ZNF584, KCTD9, CASKIN2, PACRGL, APBB3, PLD3, PCMTD2, NFE2L1, PIGF, MFAP3, NHERF2, SPTAN1, SFI1, FAM20C, MLXIP, FECH, RBPMS, DNAJC21, RELCH, ENPP2, G3BP1, GANC, ERLEC1, ARIH2, DBF4B, BNIP2, MEA1, POM121C, FBXW8, B3GAT3, TOR1AIP1, MRPL40, PBX3, SERPINA5, NUCB2, PARP16, C2orf76, ACTR1B, ARHGEF35, LOC114841035, CFAP410, CEP104, OSGEP, LRRFIP2, GPATCH1, IFT88, RAP1A, INO80B, RPAP1, EEF1AKMT1, CDH13, ABHD12, IVD, ECI2, HAAO, PHRF1, MAP2K2, HLA-A, SLC35E2B, TBL1XR1, EFCAB13, XRRA1, UTRN, MKX, CNRIP1, TYW1B, FRY, ABCA10, HBP1, ZNF264, NENF, PBRM1, P2RY6, CFH, ZNG1B, ZNF33A, MTRF1L, DYRK4, ACYP2, MAN2B2, CHMP4C, ABTB1, UBAP1, FKRP, SYNC, ZBTB1, M6PR, DOCK5, LOC107987423, CDKL1, NBPF3, IFNAR2-IL10RB, CGREF1, RASSF8, SPAG17, TMEM141, ACOT2, ZNF419, ATL3, RHNO1, FPGT, NT5DC3, IDUA, EEF1AKMT3, TGFB1, DARS2, XPO1, PDPR, RNF212, COQ7, PLEKHG3, FRA10AC1, SETD4, CDADC1, PIP4P2, CD320, NUDCD2, C6orf62, PREPL, SERPINB6, HMGN1, AKAP3, CYBRD1, TPRKB, LRP8, TBC1D5, CHEK1, CCDC57, BAG6, MIS12, DEMA1, UPF3A, BCL2L13, SH3YL1, RBBP5, FAM13C, KLF3, FAM47E-STBD1, ENTPD5, OSBPL6, SRRT, SNUPN, MGMT, ZNF155, ST7L, TCAF1, FN3KRP, TAS2R14, TPGS2, SCYL3, CYSTM1, ABI3BP, PVR, DMXL1, CNTROB, C10orf143, EIF4E2, MIX23, TTC21B, POLE4, FER, ALOX12, GNPAT, MSH3, ZBED11, KIF3A, MKKS, ZNF385D, UQCC2, TBX15, PRMT7, ATP5IF1, PFAS, FIP1L1, POLD3, CEP120, FBXW7, ATP5PF, IL16, PCYT1A, NSUN2, MAP3K20, DIDO1, DPY19L1, MAN1B1, MX1, DMAC2L, ZNF276, CFI, SYNRG, ZNF761, ATM, PPP1R21, IFI27L1, SETX, TRAF3IP2, CIAO2A, CYP2R1, ANKRD26, NOL8, UQCRB, ZNF561, PASK, AKT3, EPDR1, ASNS, TMEM87B, CDC26, ERAP2, TMEM45A, TMTC1, PTTG1IP, VEZF1, PRELID3B, R3HCC1L, GIGYF2, ZNF260, ZFYVE27, ARHGAP24, PROCR, CCDC117, HNRNPR, FTO, MELTF, EIF2A, AHNAK2, DENND11, MITD1, CLK3, ZNF283, TRPS1, LIG4, CDPF1, RCC1L, DMAC2, RBM27, ZNF146, NCALD, MATN3, MPHOSPH8, SLC38A12, CRLF3, IQCB1, LGALS8, GNB5, LPP, PTPN13, FEZ1, SLC43A3, AP3S1, ZNF79, UAP1, BFAR, SLC25A37, SAMD9L, SNAP47, ZNF273, BLZF1, PICALM, TBC1D19, TTLL3, TXNRD1, C9orf72, BRD9, NOL10, MRPL51, IFT122, RNF8, SUN1, STK32C, SH3BP2, NPR2, RNH1, SFT2D1, RPL3, SUCLG2, WASHC4, MRPS28, DCTN4, ERAP1, CCHCR1, SYNJ2, C2CD3, PARK7, ERGIC3, ANAPC13, NDUFB1, LYPLAL1, PSORS1C1, TRIM2, NUB1, ZNF439, POMT2, WWP2, SLC25A16, ZNF793, DAP3, METTL13, TRAPPC6B, CCDC50, RIN2, GBP2, IRAK1BP1, NIBAN2, MRPS27, ESR1, VNN2, DCLRE1A, PDZD2, SLC9B2, MTHFS, FXR2, SH2B1, PRKG1, BLVRA, ADNP, LSM2, SMG1, LPAR1, ZBTB7C, TBC1D7, SH3TC1, DFFB, SLC6A16, KCNK15, AKR1A1, DAB2, MED17, POFUT2, CCNL1, ITGB3, DNM1L, ABCC1, NADSYN1, DTWD1, SLC16A7, ENDOV, EFCAB11, NAT9, EIF4B, MVK, SCRN3, TSC1, CDKAL1, TNNI3K, PRRC2A, SDC4, AKR1C2, ABRACL, CEP290, CENPP, SNX19, DDX49, CRELD1, EXOC7, TGOLN2, MRPL24, SKA2, AP3S2, ZFAND1, NAGA, PDCD5, ATP5MK, INTS8, CNDP2, NAB1, SREBF2, NSUN4, DIS3, HLA-DPB1, PARL, FAM117A, EIF4ENIF1, LSS, ALDOC, SFXN4, FAM185A, PREP, GCDH, MR1, SNX24, GOLT1B, ZNF266, RUSC2, SIRAL2, TFIP11, SIRPA, TAF4B, MRPS18C, AOPEP, SEC31B, RIMOC1, ANKRD36, PHLDB1, MEPCE, CLEC18A, BOK, GSTT2, ITPRIPL1, AKAP11, RSRP1, PI4KA, TTC23, ADPRHL1, DCAF1, C9orf78, DPP4, ACOX3, MCTP2, DST, DMAC1, RMDN1, CALU, KLHDC4, THBS4, SUMF2, GCC2, PUS3, LRP12, DZANK1, PRG4, SLC9D1, INPP1, DECR1, UFM1, FKBP9, HSPBAP1, COPB1, FANCL, ITGB8, HOXA3, HDAC3, TTF2, PCDH9, NAA38, OSBPL10, ZNF397, PPT2, MZT2A, CBR4, MTHFSD, ALKBH2, HSD17B14, SDHA, GLT8D2, MARVELD1, ATF7IP2, P4HA1, CCDC158, NEK3, ZFP64, ATP5PD, PRDM5, EIF6, DNAAF19, HECTD1, NBPF1, FAM114A2, TUBB6, FARSB, ALDH1A2, PYGB, NDUFA12, GPR155, RAD51B, ZBTB44, TSGA10, APIP, CRELD2, CHTF8, TRMT10B, CCDC125, SULT1A2, ITM2C, BMERB1, POGLUT1, MICA, ZDHHC6, ZNF577, TMBIM1, COL6A3, ENOSF1, ASAH1, ANTXR1, NPEPL1, ARL6IP6, ST3GAL4, GLMP, MFF, POLR3F, PLEKHH2, TRIP12, SPATA9, NRG4, C1orf174, ZNF559, PPA2, MAN1A2, NT5C3B, GBP3, CHI3L1, CCN6, RNF149, MLF1, C9orf43, PLOD2, PHACTR4, PSAT1, XAF1, NFE2L2, POLD2, ZNF232, TARS3, ZNF180, IQUB, TFG, PDLIM7, FPGT-TNNI3K, NDUFV3, HFM1, TMEM106B, BOLA2-SMG1P6, CES1, SELENOF, UBE2D3, BAZ2B, ANKRD36B, AKAP13, OGFOD3, ZNF888, JKAMP, PPIL3, TFCP2, ZNF493, HIVEP2, SNIP1, PRKRIP1, PIKFYVE, TIFA, MCM3AP, TM2D2, CDC7, ASCC1, ATP6V0A2, ENGASE, RUBCNL, STEAP1B, MGST3, P3H1, EPHA3, FAM227B, ZNF18, ZNF254, TOX4, CBY1, BRI3, FOCAD, NAV1, CASP8AP2, ZFP91, GBA1, BANK1, NUPR1, DDX60L, CDYL, ZBED8, CYGB, ZNF791, FBXO42, ERV3-1, IRAK4, PCM1, DDX6, HPS1, NUP85, CUEDC2, FHIP1A, LRPPRC, SLC7A8, IKZF5, CYP3A5, SPART, NAIP, ANKDD1A, RPS2, TRIQK, ZSWIM7, FGD5, CFAP44, CTSZ, AJUBA, TPCN2, COG7, CHAC2, WWOX, ZSCAN21, CARD8, HDHD2, CPLANE2, PON3, MRPL37, NAE1, EPG5, FGF7, LYSMD4, PRELID2, PSMD9, AXL, TEFM, NBPF26, U2AF1L4, UBC, DDAH1, CPO, SLC1A5, SPECC1L, PTK7, ITGA1, TLK1, TRAF1, CCDC82, ELP2, LSM5, PGAP1, DENND2B, MAPRE1, CSNK1G1, MPRIP, RMDN2, THBS2, ATP8B4, MTUS1, USP14, TAF2, HDLBP, GSTO1, MRAS, SMIM19, TAP1, ZNF567, ERMP1, ZNF229, GLT8D1, PATJ, NID2, VPS11, RNASEH2C, RERG, EARS2, GOLGA8H, IRF3, PRKD1, PSMG4, EYA4, STPG1, WASHC2A, TMEM106C, CACFD1, PHIP, GDI2, RABEP1, WDR59, CMC2, IL17RA, SP110, ITGB3BP, MYSM1, SDCBP2, COG5, GGA3, UNK, HLA-G, DRAM2, ARL2, XRCC4, LOXL1, XRCC3, ELOC, ZNF610, CFAP263, IMMP2L, MMP14, SAT2, TCP11L1, RNPS1, PAXIP1, KIAA0319L, AAMDC, MRNIP, NTPCR, APOL2, ACTR1A, SDK2, CRTAC1, CCDC68, FAM221A, UBE2B, MCM3, NUDT2, TNK1, CCDC32, ACBD6, CD46, NIPSNAP2, CD151, NT5C2, PACSIN3, PLXND1, CPNE3, LDAF1, LMF1, TMTC4, WAC, WDR19, C1GALT1, TBC1D2B, PYROXD2, SEMA3A, CTSB, COA1, NIPA2, ASCC3, ACLY, RALY, ZNF410, FASTKD3, ZNF268, COL15A1, NQO2, PPIL1, FOXN3, NAA20, EEF1AKMT2, SLC25A32, LMBR1L, NDUFS2, MOK, PLSCR1, FAM120B, RNF13, CBLB, ARSA, HLA-DMA, MEGF10, NME4, MTHFR, ATP5MC1, GFM1, ARL3, PTRH2, RUFY3, SMUG1, CCDC122, MRM2, ZNF585A, KIAA1191, KRT8, PDCD2, NBPF12, ASB3, IP6K2, TRUB1, GOLGB1, PPT1, CRLS1, SLAIN2, OSTF1, TCFL5, ANKRD46, DDX11, ZNF221, GPANK1, CHSY1, PSPC1, CLEC18C, RPL28, FNDC4, ANG, PRKD3, ZNF552, RAF1, CREB3L2, BACH1, ANKLE2, IFI27, WASHC2C, NADK2, WWTR1, PAPSS2, CYP20A1, ZNF844, LCMT1, CTNNBL1, MMS19, OMA1, LRRC37A2, RAB5A, TAPBPL, RSU1, BDP1, SPEF2, KMT5A, UCHL3, IDI1, CDK5RAP2, ACTN1, TAF1A, C6orf89, FAN1, CDC25B, SLIRP, CEP250, GCH1, ABCB9, SNX4, PDIA3, MAST2, MST1, NBPF11, DYNC2I1, HLA-DQB1, SHMT1, SPACA9, ZNF286A, CAPS2, ALDH3A2, CASP9, AZIN2, ARHGAP12, MSANTD3, TMEM259, LRRC23, PACS1, MRPL44, LSM6, CBS, ZNF107, RSPRY1, B4GALT4, MMP25, SNX16, ALKBH3, ZDHHC4, ZNF615, USP36, RAB31, STK38L, AACS, ARL13B, LITAF, BBS9, GOLGA8B, CCDC92, ZNF302, TMEM119, CDC42SE1, WSB1, MRPL9, EIF2AK4, DNAH11, EXOG, ANP32E, LRRC27, CUL4A, RFX8, RAD51C, EVI2A, GPR108, NDUFB2, SOD2, RBKS, STING1, VOPP1, GPR84, PEX2, GPBP1L1, SP100, SRBD1, FAH, SEC22C, POLN, PFKL, COMMD4, FIGNL1, FYCO1, DLG5, NACAD, MYH10, ZNF141, PNPLA8, TRMT61B, EHBP1L1, RPL31, RETREG1, ZBTB38, DPP7, SLC38A9, SH3BGR, GHR, EIF3M, KAT14, NUMA1, TVP23C-CDRT4, IL6R, MAMDC2, TMEM91, IFI44L, ULK3, SLC39A1, AHNAK, KANSL2, ARHGEF39, HDDC2, FAXDC2, SCRN2, PLA2G4C, SMPD1, ZNF391, CCDC159, RAB11FIP3, SRP14, NTAQ1, ELK4, TMEM218, HINT1, NOA1, TMEM18, COBLL1, MRPL43, TMEM230, RBIS, SLC19A3, SEC14L1, SMOC1, ZNF214, TNFSF4, MPPE1, THNSL2, TPRA1, SNRPG, DMPK, SLC39A14, TMEM184B, TMED10, SLC17A5, ESF1, JAGN1, AP2A1, TMED5, EBF1, SLU7, ANKS6, POMZP3, RSRC2, STEAP3, TMEM98, CEBPZOS, IMMP1L, ZBTB25, CAMLG, LGMN, DCUN1D4, TEP1, ADSL, ETFA, GLIPR1, ASAH2B, ITPA, ELF2, TWSG1, NREP, WARS2, NPIPB13, PIGQ, DDX39B, POLM, CRYZ, SC5D, NOD1, HNRNPK, ABCD4, TUSC3, FNIP2, NRP1, NUP42, BCAT1, MTG2, GCLM, EBPL, UBE3B, HELQ, PARP2, MLKL, ARFGAP3, UBE2F, NCK1, CYP51A1, FAM47E, PGM3, ZNF708, CASP8, FRYL, DXO, DHX15, SF3B1, YES1, PIGP, RNF185, SEC31A, METTL25B, TOPBP1, ZNF91, POP5, NAAA, SFXN3, MRPL14, WARS1, DGLUCY, ESYT2, SLC39A13, TRAPPC12, CD300C, ZNF568, NDUFA7, RRP15, FASTKD2, RPS20, DRC8, PIBF1, GCKR, TSPAN10, IBTK, ARL16, PRKAG1, FLOT2, NAA16, ERICH1, ATP9B, EIF3C, TNFRSF1A, PRPSAP2, PDGFRB, PHLPP2, CATSPER2, MRPL18, CPT2, ZNF585B, RNF24, ANAPC16, LARS1, ZSCAN26, CNIH4, NFRKB, CRLF1, MLX, FLNB, KIAA0040, ZNF117, KIF13A, NEMP2, PPP2R5E, MAP4, TTC3, TMEM68, BCL10, PKP4, CCDC91, NOLC1, DISP1, TC2N, TPM1, ELP1, TMEM116, SULT1C4, ZNF718, RNF144B, VARS2, PLA2R1, FBXL2, THOC7, THADA, FAM107B, PAAF1, ORC4, MYO5A, NBN, RPL9, NDUFAF1, NOS2, PHYH, MTERF4, FAM76B, TAP2, IFI16, PHACTR2, ZNF385B, ACSL3, FXYD2, NAV2, SYNE3, ZNF471, ZNF226, APTX, DPH3, KIAA0586, RWDD2B, CCSER2, PNKP, SCAPER, DPH7, PRUNE2, CABCOCO1, CHPF2, MRPL30, RPLP0, COG6, LAMTOR4, MCOLN2, TDRKH, OPTN, FAIM, EI24, APLP2, AP4M1, ACVR1, ETFDH, NDUFA10, BDKRB2, MKLN1, CFL1, YIF1A, LXN, MBTPS1, FKBP5, DLAT, GSDMB, IFT172, EIF5, AP3M1, CCPG1, RFT1, MEGF8, SETDB2, INPP5E, NDUFS3, CSGALNACT2, DOCK7, OARD1, RNF181, SRA1, SLC35D4, MFN2, TF, MTA2, FAM32A, ORAI2, PIEZO2, SENP7, SFMBT1, NBPF8, ZNF160, CTIF, ADGRG6, GCAT, ATOSA, PEX13, NUP98, RIC3, IL1R1, UROS, FLOT1, PGM2, SRSF10, AKIP1, DDHD2, GNA12, PIWIL4, ATP10A, ZNF85, LARP7, DMTF1, KPNA1, TTC12, PXDC1, ZDHHC12, GTF3A, PPFIA4, GTF3C6, TRIP4, DYRK3, DSTN, TTC19, CEBPG, PDLIM2, MADD, SLC2A10, PPFIBP2, TBC1D20, LSG1, AMACR, FAAH, GALT, CDK11A, FKBP1B, STYXL1, COL16A1, TPP2, SEC61A1, RBM25, ARMH4, WDPCP, CDK12, ZNF346, GSTT2B, EML1, TMED4, YIF1B, STXBP4, PXYLP1, ADIRF, NUCB1, SDHAF2, PHF11, MUTYH, LENG8, CAPN3, C1QTNF6, SORBS2, HINFP, TRIM4, RNF123, PAM, S100A1, TPM2, POLR1E, RMND1, OSCP1, KHNYN, GHITM, PLPP5, SEC24D, OS9, CLHC1, LMBR1, CTBS, LYRM4, SLC35B3, KANSL1, TBCD, RNF14, NDUFS5, TCTN2, DCLRE1C, SLC29A1, PGPEP1, BRK1, PIK3C3, SGO2, YWHAB, JAZF1, FURIN, CENPU, TFRC, BTD, DR1, TMEM220, CEP57, PGS1, POLI, HLA-B, DNAJC24, NSA2, MAD1L1, EFHB, TULP3, PRKCSH, IFT140, FANK1, INTS4, COX16, ZNF665, CCNB1IP1, BTN3A1, TPD52L1, TBC1D31, GPATCH2L, TMEM175, C11orf24, NDUFA3, MROH8, PIGV, CFAP70, P4HA2, NMRK1, NPHP3, NOC2L, ECH1, CAMK2D, ANKRD28, UBE2I, DET1, ABCA9, ZNF600, GGCT, ZNF28, SCFD1, PALLD, LMNA, MBOAT1, SS18, CCDC149, TAF8, DHRS1, SSPN, IRS2, PPP1CB, CWC27, SETD9, SEC61G, LINS1, TGDS, YAP1, SLC30A6, ZNF25, PDE1A, SENP1, PLA2G2A, PCNX4, USP40, COMMD2, PCNX1, JMJD7-PLA2G4B, CHEK2, KRI1, CLIP4, ROCK2, SMIM7, STAU1, PLEKHM1, QSOX2, CHRDL2, AKR1E2, MDC1, PLD2, RPGRIP1L, RALGAPA1, AGAP4, EVI5, FAM228B, PMF1, MLST8, BFSP1, PDE10A, OPA1, RPP40, FRS2, MIER2, SLC38A1, LARP1B, CDK5RAP1, SEC14L6, ECRG4, SGF29, CALCOCO2, MRPL21, ANKRD16, TMEM165, PPIL2, AK9, ZNF19, COX7A1, BACC1, RAP1GDS1, ZNF738, HLA-DPA1, RHOT2, LGALS3, CAMK2G, COL10A1, LTBP4, DEF8, MMAB, L3MBTL2, ACADM, PLD1, ATP5MJ, PRMT1, IFTAP, GPR135, CLN8, ST3GAL3, TRIM39, CYTL1, NDUFAF6, ZDBF2, GTF2H2, RWDD3, ACP6, RBM23, ELL2, SLC16A9, GUK1, COX14, ORMDL1, SYT17, ASPH, BANF1, HEG1, THEM4, TRMT1, LZTFL1, CC2D2A, RIDA, CLINT1, MUC1, RNF146, TMEM216, FYN, CERS5, DDX51, GSTM4, LSM14B, CAST, METAP1, PSMD13, SYNE1, L3HYPDH, DELE1, P3H4, NDUFAF2, ECT2L, KCNMA1, LIMCH1, ABCC3, POM121, DNALI1, ARPC1B, TMEM177, COPZ2, RAB29, ICAM1, RAP1B, ME1, TAF1B, ERG, COX15, BORCS5, ZNF7, TCP11L2, USP15, SEZ6L2, YBEY, BACH2, PLXNB2, COG4, COMT, PRKCE, ZNF333, ZNF438, PHC2, SNRPA1, NME6, CDON, ARSB, SLC35A3, ZNF10, LRBA, ZNF454, SLC39A11, ADAMTSL3, MGST2, ZNF234, ZNF496, USP8, ZNF320, PDHX, PTCH1, NFIX, DNAJB4, CHLSN, KLHL5, THYN1, DBI, ATXN3, MYO9A, NPIPA1, TBCE, STON1-GTF2A1L, SEH1L, GGPS1, MZF1, NUP88, CCDC141, WDR31, BKGD, AHCTF1, KIAA1614, CTDSP2, SLC35G2, SLC37A2, BBS2, NSUN6, UBE3A, L3MBTL4, ZNG1A, TMEM63A, AMPD3, ASCC2, DDX60, TAMM41, CENPN, DTX3, FAM114A1, ZNF69, STON1, RAB2A, TACC2, C5, HSD17B4, KRIT1, EMP2, CCDC14, TACC1, CFLAR, DCAF5, ZNF177, TULP4, KHDC1, EIF3E, ALS2, ZNF749, ODF2L, ZNF37A, PDK1, HMGN4, PLEKHA1, TOB2, GPNMB, SLCO3A1, ZNF121, COX20, STK4, C2, EIF2AK2, PAPSS1, SPATA6, MMP2, RNF31, CD82, ERMAP, RAB3GAP1, ZNF605, ABCC5, ZNF354A, ELP3, AVPI1, GCNT1, DENND3, MEAK7, CD22, DROSHA, ZNF83, HIBADH, TMEM128, PIGC, MAP2K3, PTPRS, THUMPD3, FGF1, SRP9, GSTA4, DDR1, SDR42E1, BOD1L1, ST6GALNAC6, SERGEF, MED31, RCL1, ATF1, VPS13B, SAR1B, CYP4V2, SULF2, EXOSC9, CPED1, PIWIL2, ATP11A, SEPTIN10, CCDC80, TSLIG1, TACC3, PLEKHB2, ARL17A, ABCE1, ZNF589, HACD4, GLTP, NAP1L4, SMYD3, SDCCAG8, CLEC2D, CDC42, AMTN, TGFBR3, SMC2, ZNF875, TCF19, DPY19L4, YTHDC2, C2orf92, NPIPB2, AVL9, COLGALT2, CASP3, BCKDHA, KLHL24, PHTF1, LRRC1, NDUFAF5, ERC1, RER1, DUSP18, MYOZ2, GPAM, ZC3HC1, ZMYND12, SRGAP2C, FKTN, ZNF211, CDH23, SLC35A1, LY75, QTRT2, MRPL27, ARHGEF3, EPS15, PILRB, RHOC, ADK, POFUT3, MARCHF8, FLVCR1, CEP192, MGLL, ZNF84, HSP90B1, MAPK12, QTMAN, CNN2, NOB1, H6PD, HEATR1, TAF6, SLC9A8, HPS5, BPHL, FGF11, HNMT, WIPI2, IFI44, RPAIN, STX2, SLC16A4, DMKN, GABARAPL1, ACSL1, HAUS2, ABI1, CANX, ZNF648, XPNPEP3, MS4A7, STX16, ERP29, MTRR, UQCRH, SPG7, ITGB1BP1, PLA2G4A, MIPOL1, DCP1B, BABAM1, COPS3, ZNF429, VDR, NUDT9, THRAP3, CDK7, ZBTB20, F5, EXTL2, IFT74, MED4, AEBP2, FLCN, ALPK3, SUPT5H, AS3MT, MVP, POLR2J2, PITRM1, EIF3G, ZNF816, PIH1D1, NDUFV2, LOXL4, CCDC66, TOM1L2, ABRAXAS1, CDC16, TNFSF13, MIEF1
